Paper: PMC7710270
Source: Rummagene, which extracts columns of genes from supplementary tables. Genes are given as human symbols even where the study used another organism, and not in the table's order.

Column: jciinsight-5-143654-s202.xlsx-Supp_Table_1-Unnamed_1
Caption: Supplemental Table 1
Genes (33): GALNT18 SPMIP6 MRAS MTM1 TBC1D19 CNPY1 HNRNPM HPN TRAF1 RNPEP SLC39A4 ENPP1 GRID1 SLC35A2 RALGPS1 ZZZ3 BICC1 LTBP1 ZNF429 PUM1 KRT20 GRM5 TP73 CTTNBP2NL RTF2 MRTFB INSM2 TMCC2 GLIS3 CCDC88B FLOT1 NFIX ABTB3

Column: jciinsight-5-143654-s202.xlsx-Supp_Table_3-Unnamed_1
Caption: Supplemental Table 1
Genes (396): SH3D19 GRID2IP FANCI CEP112 FRMD4A PDK1 SNRNP48 NTN1 HTR2C LRRC8A HSD17B12 SH3PXD2A CCDC91 ASTN2 MYLK ASCC1 SNX31 NR3C2 SLC35G2 SLCO2B1 RBMS3 PDZD2 IL20RB GRAMD4 KAT6B GRIP1 CORO2B DLK2 EFR3B KCTD17 TNPO2 SORD CASQ2 ANTXR2 DAPK1 NCKIPSD KCNH3 XRCC2 RCBTB1 LCOR HELZ CASP4 ASCL2 DDX10 TMEM132B PEX14 ITSN2 PTH1R ARFGAP3 GPR161 SPDEF CARMIL2 LRRC3B GPHN MAD1L1 IRF7 S100A16 ZPLD1 DCHS2 PRKG2 MMRN1 HMCN1 PCDH9 GPC6 SLC38A7 MICAL1 SUN2 ROBO1 COLEC10 SHCBP1L ARHGEF38 SH3GL2 RADIL SLC25A21 CASP8 KCNMB3 EYA4 GANC BMP7 MAN2B1 RRP1B KCTD1 BCAR3 MYBBP1A XYLT1 PATJ CAMTA1 ZNF879 RC3H1 FMNL1 GLI2 ERC1 TH RBM20 STAC2 MME HSD17B2 TENM3 GHR AQP12B KLHL24 KCNMA1 SLC39A4 PRKCA EPB41L4B ZNF883 NKAIN1 QPCT ADCY3 KIF26B PWP1 SHANK2 APOL6 GREB1 MCC CERK ESPNL PTPRN2 CD81 ACOT7 DTNA DCAF4L1 WDR27 PPP2R5E MAN1B1 MYO7A TNN KCNK15 DZIP1L IFI44 LEKR1 HECTD1 SERINC5 SLC38A1 NCOA3 SEC14L5 SLC47A1 DIP2C PDE7A SNTN KALRN MLC1 TRAK1 NPL ZNF365 SPESP1 DNAH7 CD96 CPVL ARFIP1 MAP10 AKAP6 RIC3 BACE2 MAGI1 RASSF2 GREM1 DHX37 ZNF107 DNAJC5B LRIT2 CIMIP5 SEMA5B TPST2 TMEM71 USP43 MAX ENPP7 CD163L1 CAPN12 SERGEF TMEM200A TNS4 PTPRS OR6J1 ZBTB40 CBX7 TNNT1 TRIM14 GSK3B FYN ZNF280D RAB12 CACNA1B PLB1 ANKH KIAA0513 WWOX TNFRSF1B CHLSN RERE GABRR2 PASK ADCY9 DOCK10 GRB10 WDR88 ARHGAP26 AMZ1 ZCCHC14 D2HGDH CUL4A SRGAP3 RGS7 KIAA1671 CTU1 PXDNL PRSS3 ABR ATP6V1D LCE2D TRPS1 S100A14 BRD1 AHNAK PACSIN2 NCOR2 MROH2A DOCK1 NOTCH1 ZNF573 MLPH FAM107B NAV3 FHIT SIRAL2 MCPH1 PAPLN ADARB2 FAM184A COL5A3 EXOC7 MPHOSPH6 GABRB1 FMOD FBXO31 CNTNAP2 IL16 FBN2 FYCO1 C13orf42 GFRA1 RIMBP2 TREML4 PODXL SPTLC2 TLE4 ATF6 PANX1 HLA-DPB1 WDR25 SEPTIN8 YBEY SWAP70 ABCB10 MYH9 PTPRK ETS1 SLC25A48 PRMT8 ARHGEF3 BCAS4 CPS1 PRB3 DACH1 FGFR2 CCDC88B COL4A1 CHD8 SLC9A3 PBX3 MAN2A2 NOD1 CRB1 SLC36A3 WFDC1 MEAK7 TOP1MT KCP RPS6KA2 IKBKB PKIG BLVRA ESRRG ARHGEF17 NANOS1 TNFSF8 TTLL4 SMYD3 PTGES TRPV1 CACHD1 DNHD1 SPATA20 PRKCB FARP1 COL25A1 SARDH HEPHL1 BFSP2 SLC6A7 GCFC2 TBC1D19 SGMS1 DNAH9 ERBB4 WSCD1 UCK2 TTC6 ANKRD29 CMIP OPCML SPTB EPAS1 ALK LIG4 RARA CACNG2 TMEM121 ERICH1 SERTAD2 ATP2A1 LMTK3 TOX PRKCH GRIK4 FNDC3B PTPN2 UNC5D RGS6 RPH3AL IGSF9B PAWR DSCAML1 OSBPL10 GYG1 ADAP2 IFFO2 HIPK2 TOX2 ITGB1BP1 TBC1D9B TMEM156 DCDC2C OCA2 ZC3H12C SDK1 DOC2A PLEKHG4B GRID2 PTGER1 ROR1 TET2 FOXN3 SLC2A9 ADCY10 SULF1 KRTAP3-3 STX2 CNDP2 PLAT BANF2 TESC PON1 CHADL MS4A10 NUDT6 PLEKHB1 MPG CACNA1C LIMCH1 GNMT PCNX2 AP2A2 MSLN AK8 PGAP6 ARHGAP28 CIROZ TGFB1 ASB14 PLEC MAFK SLC15A1 PDZRN3 HOOK2 FGR NAV2 RUNX1 SYCE3 WDPCP WNT9A SOS1 CCDC102A RFX2 TSKU

Column: jciinsight-5-143654-s202.xlsx-Supp_Table_6-Unnamed_7
Caption: Supplemental Table 1
Genes (86): GRID2IP DNAH9 COL5A3 S100A14 KRTAP3-3 DNHD1 TOP1MT LRIT2 TNS4 DCHS2 CARMIL2 TNFSF8 EYA4 PTPRK SPDEF HEPHL1 STAC2 OCA2 SEMA5B PTGER1 TNNT1 CTU1 SLCO2B1 OSBPL10 GNMT MCC IL20RB MAN1B1 FGR SYCE3 SEPTIN8 CIROZ ENPP7 PRMT8 TH ZNF883 DOCK10 RADIL MYBBP1A PAPLN UNC5D CIMIP5 ZNF879 MAD1L1 LCE2D LMTK3 CCDC102A SDK1 FOXN3 FMOD ABR WFDC1 MYLK SRGAP3 RPH3AL SEC14L5 TOX2 SPTB ESPNL EXOC7 DOC2A PGAP6 CHLSN LCOR CD81 SHANK2 FARP1 MLPH MAN2B1 CCDC88B TRPV1 GRID2 BANF2 RC3H1 TLE4 SLC25A21 TMEM200A PWP1 PDK1 XYLT1 SPTLC2 ERICH1 PON1 HOOK2 GLI2 PTPRN2

Column: jciinsight-5-143654-s202.xlsx-Supp_Table_7-Unnamed_2
Caption: Supplemental Table 1
Genes (2318): SMOX DPP8 CHI3L2 RNF39 RLN3 TNFSF14 PAG1 DDO BID ITGA11 TCF23 SEMA5B VSX2 TMPRSS9 USP7 MFHAS1 PSMB8 SLC1A7 BMAL1 PRR16 NKAIN4 TYW2 CTDSP2 WDR72 RBM38 SLC9A5 PSMA4 C4orf51 PECAM1 CTCFL OASL TACR3 PPFIBP1 HSF5 MOCS1 UNC5C TMEM178B COPE TBX19 RAB44 SMOC2 MRAS LRRC20 UMAD1 TMEM163 L1TD1 DBNL AKAP7 HPCAL1 TREM1 SLC25A21 RAX2 USP48 SAP30BP SLC26A3 NIPA1 RXRA ZC3H15 OGDH KIAA1549L KRTAP27-1 NHSL1 CCNY HTR2A LPCAT1 SALL2 NRGN IBTK IFT56 DYRK4 PLCB4 TRIM8 CCDC146 ABHD17C LYPD6 ZGLP1 KLHL32 TMCC2 TMEM259 POU2AF1 LRRC74B CRHR2 MPDZ NDUFA12 MYO10 DENND2A TGOLN2 TAMM41 GLP1R ATP13A4 INF2 CCAR2 NPAS3 BSN ORAI1 RPL11 CDC25B TEK SMIM45 DST MEIS1 RBFOX1 TMEM132C CAMK1G RAPGEF4 RAMP3 GABRB3 MYH9 DIP2C TBC1D31 GAPDH UNC5B SBF1 PGCKA1 SLC38A8 SMCO4 LMF1 DSC2 IKBKE MAST3 LMTK1 TNNT1 GRID1 ABTB3 TMEM156 RFTN2 SSUH2 CYBRD1 IRF7 DTD1 RHBDF1 PHYH VWA2 CFAP74 PIK3C2B DLGAP5 FBXO7 SLC1A6 DTNB RALA ALX4 RFLNA KCNK12 MYLK EGFLAM DDR1 TAPBP P2RX3 MN1 ENPEP PEPD HLA-DMB MPP4 SLC6A18 NID2 CCDC66 KCNIP1 CLRN2 SLC41A3 HLCS SYNE3 TMPRSS4 C2CD2 JAKMIP3 HEBP1 PIGR PPARD HIP1 LCP2 COL6A3 ATP10A MIER3 LTF AEN HMGB1 NCLN RASGEF1C SIRT5 CD8A DNAH17 AGO2 OR6C1 PIK3R1 CACNG8 SP140L SLC47A1 SYNGAP1 PERM1 FYCO1 CDKN1A CD200 UQCRH PDE9A SCAP OPCML KLF6 ATP2B4 HOXD11 BAIAP2 CCDC181 SYCE3 MKLN1 GABRG3 PHYKPL RASAL1 COL17A1 SCARB1 TBC1D14 GPR78 TBXAS1 MCF2L PEX5L DOCK2 CBFA2T3 PRMT2IP DNM1 MGST1 FOXN4 CEP112 MYO16 ATP4B ENDOV LHFPL2 KIF19 CAMKK2 CLDN11 SPDEF TMEM44 VWDE CALN1 FOXN3 ESR1 RRAGD SEC23B GOLGA3 DLGAP1 LLGL2 ACCS CELSR2 S100A2 ARHGAP10 CACNA1G KIAA1217 FGGY TNNT3 PKHD1 LHX9 CMPK1 CLBA1 LDLRAD3 IKZF3 GALNT9 TLN2 PLB1 RIPPLY3 GABBR2 ZNF682 FOXO1 GPR153 SBK1 RGS14 OGFOD3 INMT AMZ1 GSDME LIPA OPLAH ITPRIP NALF1 MDC1 MUC21 JARID2 HKDC1 MANSC1 GLT1D1 KAZN CLEC10A SCN5A OGFR TREML4 PPP1R18 NEURL1B WBP1L RALGDS GDF5 POU5F1 HAAO CSRP3 SLC37A2 EDARADD STAC ASAP2 ARHGAP31 LCLAT1 GRIK4 NAT1 DISP3 CAST PLEKHG6 PISD PLEC LIF OVOL1 MADCAM1 PTCRA SEC14L1 NUP93 SNX18 NPC1L1 SLC1A5 AXL AMDHD1 TAFA5 CLIP4 C2orf69 LINGO1 TMC1 UPB1 FCRL3 TOGARAM2 ATP1A4 SELENOW TLR10 KCNJ4 BIN1 TSKU ZFYVE28 TRIM58 ABCA1 HIF3A CARS1 STT3A ODAD4 GALNT2 KCNAB2 ITGA6 RAB31 HRC TMEM165 TNFAIP2 ATP7B STX1A GPC1 CAV1 SLX9 HAS1 SNRPN NECAB2 KLF5 OSCAR ACTN2 UTRN OCA2 CYP24A1 WDR41 ART5 FBXW10 OR11H4 RPA1 SNCAIP GNG2 CCDC3 FAM184B DUT PNKD MYO7A PLXNC1 CPVL APBB1IP LRIG1 PES1 CDKN3 RASGEF1B CDYL LIMS1 STARD3 ADAM19 CEP41 TTC39B PLEKHM2 PALD1 SRGAP3 HDAC9 ZDHHC14 DEFB128 BTN2A2 INSR ICA1L APOA5 DUSP14 SLA2 MYT1L VDR PRDM10 IFNA1 CCDC80 CRISPLD2 KCNN3 PC CDS1 ETS2 DLX4 TENM3 PHC2 CHPF2 SLC29A1 GCNT4 DAAM2 N4BP2L1 POU2F3 ANKRD60 HLA-A THNSL2 CAMK1D HIVEP2 PCSK5 TNIP1 ST18 S100A5 BCO2 TSPAN18 SPC25 SH2D1B LDLR RGR WT1 ADAMTSL2 PIEZO2 GLI2 OR8A1 ZFP57 TMEM132B IGF1 HNRNPM HHLA2 GREM1 DCLRE1C CACNA1A CAMP MUC4 BARHL1 GPX4 TCN2 PNMA8A CARD11 NECAB1 PRKCQ BRD2 STK32C MRPL19 MYO15B C1orf141 IL15RA HSPA1B RD3 PDZD2 TPCN2 SLC37A1 EBF3 PMAIP1 CPS1 ETFBKMT ZNF862 DZIP1 CDK6 FOLR2 PHLDB3 DLGAP2 NIN PRELID2 QRFP STEAP1B LSM1 PLEK2 TRAF1 CYB5B NLRP3 FHOD3 AKAP6 HERC6 ARGLU1 CLYBL APOB STIM1 UBE3B STX1B METTL16 ANXA6 HMCN2 KIAA0825 CHURC1-FNTB NLRC5 SLC35E3 NR5A2 EFHD2 CACNA1C POLR2A ANKRD46 DOK7 SPOCK2 SLC6A1 ST6GAL1 GNG7 ADPRHL1 SLC22A2 TPM1 TBC1D1 STPG3 HS6ST3 KCNJ15 TAGLN2 KLHL29 EDAR DYSF RBM20 ARHGAP26 NCALD MYDGF FOXO6 SNRPE GALNT15 CHRNA5 SCARA5 GLB1L2 SPATA31F1 NDST1 FBLN2 DSCAM DPP6 FRAS1 TBC1D22A TCHHL1 CAMTA1 SLC7A2 SPESP1 SORCS1 GNG4 NRSN1 OTULINL SNX8 ALDH1A2 CSMD2 GARNL3 TCP11L1 B4GALT6 ETNPPL MMP7 FOXK1 EXD3 TMEM229B C6orf136 SMURF1 C12orf60 KCNC2 DPYS TBX6 ACOX3 RARS1 FGFR1 RSPO2 ADGRB1 FAM110B DPEP1 SCN4A ZGRF1 SH2D3A CIB4 EBI3 ZC3H12D ATP5IF1 RXRG TSPO FBRSL1 KCNMB3 WNT3 ARHGEF10 CUX1 ZNF670 SLCO5A1 TPO MROH6 ANK1 RAC2 ANXA3 CTSH NFX1 TBCD WNT5B NFATC2 DOCK10 CDV3 C2orf80 C1QTNF12 HLA-F ALK GRAMD1B ALG1 BRWD1 S100B STARD13 SLC38A3 SMLR1 WNT11 ARFGAP3 SOFU1 ATG16L1 PRAG1 COLGALT1 SPATC1L MET OR2W3 AK3 ADORA3 ITIH5 CAPN5 TCF19 MOGAT2 LGMN C4orf50 HLA-DQA2 MICAL2 TSBP1 NID1 SLC2A14 TEX29 CFAP161 PIGL ST14 ZNF844 OTOS XAF1 TLE6 SPTLC2 FHAD1 SKI ADGRV1 HLA-DPA1 MYOM2 SLC43A2 SYNJ2 TMEM184A MXD3 HIVEP3 IGLL1 CNTNAP5 C1GALT1 PPFIA3 APLNR EMILIN2 ATOSA STK24 FBXO39 OR4D2 ARRB2 OR52K2 UBE2Q1 THADA PEX2 ZFP41 RCN3 AFG2A ZBTB7C TMEM218 BMF WASF2 BPIFB1 CDC16 PHF19 L3MBTL3 CFL2 PRKD1 PRKAR1B SPATS2 CELF4 STMP1 SH3BP5 DPYSL3 TRIM31 DSCC1 FMNL2 ZBTB22 PIP4K2A GPSM3 TRAP1 RAC1 SORCS2 AIRIM NAV2 GRAMD2B STK10 OS9 SERPINB2 SEMA3E TMEM239 NFASC MTHFD2L IL1RAP WNT9A ITPR3 MAGI1 ENPP2 DACH1 BOLA3 KCNT1 NECTIN2 UMODL1 HUS1 TRAPPC9 SAMD3 MTSS1 PARD3B SLC6A19 MGMT NRAP ARID5B PYGL HSPG2 KDM4C PLA2G6 DUS2 EDIL3 ENTREP2 PREX2 TACC2 LIPG PSD3 RTN4RL1 FOXI1 OTOF PSG1 POLR3B C6orf132 OR2V2 MMP27 CDKL2 STAT3 MAML3 MSLN SPON1 DNAJC22 SASH1 CSGALNACT1 POLR2E FBXO27 ERGIC1 CCDC57 PHYHIP MICB MCF2L2 PRICKLE2 GPR20 GABBR1 RGS12 EFNB2 USP10 ADAMTS1 ARSG APOL4 RPS6KA1 BEND7 DHX37 SPTSSB OSBPL3 KIAA1549 HLA-DPB1 RNF144B PLA2G4F IQCE ACTL9 CHST8 A4GALT AGPAT1 ADAM29 EDEM2 PHACTR1 EPHX1 NEURL1 MCCD1 CHST11 TNFSF15 PMM2 MEI1 FGD4 ATP11A TSPEAR PTK2B SLC25A19 JDP2 CATSPER4 KCNQ1 DPT SH2D4A CYP4F22 ADGRE1 CNIH3 GYPC WNT9B MUC16 TOLLIP COL11A2 NKX6-3 GFOD1 HS6ST1 EPHB1 SNX31 HCN4 UVRAG LRRC8B GRHPR TPPP TOX MCTP2 SLC25A37 ADCY10 ARMC6 IHO1 NTSR1 ZC3H3 PDE11A LMO4 CLIP2 CYP4X1 COL27A1 PRPS1L1 COL12A1 DHRS9 OBP2A MAP3K13 BRSK2 PKD1L2 TMEM9B CES1 IKZF1 EMC2 USP42 IRX3 NOTCH1 VAV2 MCUB GMDS SCRIB NR3C2 ITGB5 AZU1 PARVA NTN1 BPI CHST15 BASP1 ENPP7 TLR2 LSAMP CLVS2 FYB2 DLC1 TESC PCP4 LASP1 GSR NAXD HLA-C KRTAP1-1 SWAP70 KRT83 BSND CSMD1 SLC9A3 ZNF766 DIS3L2 CHEK2 ZBTB20 ADCY3 KCNJ5 RUNX1 HNRNPLL MYO7B PAX6 MSR1 PIK3CD SYMPK P2RX1 KRT77 SETD2 ALLC TGFBR2 PPL CCNYL1 HGFAC MTFR1 XYLT1 KALRN AGPAT4 ROCK1 PERP GUSB UCK2 SMAD3 ARHGEF28 PHF21B KLHDC7A ST3GAL1 PRR5L ITGB7 INAVA TNFAIP8 CD14 SPINK4 ADGRA2 NINJ2 MAD1L1 ZNF423 NHERF2 SSMEM1 TMEM92 PLIN3 TRIM61 OSBPL1A GALNT18 ETAA1 ATP8B1 TGFB2 SNX29 RBMS3 LRRC8E GPR39 GLIS3 SLC1A4 MACO1 TNFSF8 NRG1 C16orf95 KDM1B QDPR ADCY9 UQCC2 RAMP1 PACSIN2 IGF1R BCL2L14 MGST3 CTR9 STK11 CLMN YJU2 RNPEP TARBP1 METTL21C MAFA GSTP1 OTUB2 CASR ULK4 FCER2 GRK7 BOP1 TSNARE1 NKAIN3 ADGRF1 PHACTR3 NCK2 ARHGAP17 ABCC11 PTTG1IP PADI2 ZNF536 ADRA1B IL4 PLAUR PARVB DDAH2 ADAMTS17 NRXN3 MATN2 SLC22A10 CLEC1A ATP2B2 ESYT2 KCNH2 BCL2L11 CDK2AP1 CNTN5 FUT2 SERPINB8 UST CASZ1 ENGASE BSG UNC13A HDHD3 PLCB1 AGBL1 PLTP PPM1M UTS2 NEUROD4 SMCP ST6GALNAC2 RAI14 CALD1 HABP2 IRF8 PRKCD RGS8 SMYD3 LRRFIP1 EP400 NRN1 ACRBP RAP1GAP2 KLHDC4 ZSCAN10 NRXN1 HPCAL4 RAB40B PTPRN2 DIPK1C PPARG SH2D6 CORO2B TTPAL RASD2 TFEB COL9A3 JPH3 RORA SLC44A4 MXRA7 THBS2 ESRRB SCFD2 LAMP3 TBX15 HERC3 TRMU NACC2 ABLIM2 RNF216 CFAP46 RPS9 CNTNAP2 CDH3 RIMBP2 ILF3 B4GALNT2 KNDC1 STK32B SLC13A4 CSNK1A1L NDRG2 ADGRA1 ADAMTS16 SSX2IP CCDC185 SLC12A1 THG1L LMBR1 ZNF525 ZNF80 NOD2 CRELD2 PHOSPHO1 MBP DCHS2 MCC ADAM33 MOK PRMT8 PRIMA1 ME3 KRT26 KIFC1 DOC2A GRIA1 NT5E PPFIBP2 VASH1 FXN USP6NL SLC6A3 TESPA1 PNMT FAM76B HTR1D AOC1 EVL SLC22A12 BTNL2 NEDD4L PAX5 ITGB2 ADTRP TSSC4 PMEPA1 RGS6 USP13 CDH23 ZIC5 ANKRD11 MAP1LC3A MEGF6 UBE4B CERK OTUD7A ILDR1 RHOJ SUMF1 NSFL1C SDK1 SPRYD7 DLX3 ABO FER1L6 HLA-G CCDC192 RFC2 ZFP90 NTRK2 KRTAP5-4 SCTR SERPINB9 LAMA1 TMEM181 IAH1 HSPH1 MISP RMND1 NCR2 LAMB3 BECN2 FSHB ZNF57 ANKMY1 CAND2 DNAH9 COA7 SLC26A11 HTR3A DYNC2I1 CARMIL1 GSDMB ADGRG3 ADAMTS7 SLC26A9 SLC6A2 SMARCA4 MRFAP1 ACIN1 CECR2 COL13A1 STUM SERTAD2 CACNA1E GSDMC GNAI1 TTLL8 SH3TC2 BICD1 CTNNA2 TRIM14 LYRM4 AHNAK GRAMD1A E2F7 SNTB1 PLD1 TSHZ1 FAIM2 NTM ABCB4 RNF130 TNR TMEM175 USH1C PFKP HDAC4 PDE10A ERICH1 MTMR7 GABRD URI1 AGL CD300A SRD5A1 DNAAF2 STK39 NRP1 TRAPPC12 TBX10 TBC1D16 ABRACL DUSP29 ZNF532 LGALS8 SYNPO EPHA4 ETS1 MPG DAB2IP COL23A1 MGAT5 FAM107A TNS1 IL1B PSORS1C1 SORBS1 CSMD3 KCNQ3 LPP WWC1 CREB5 CDA CEP104 RCSD1 NUAK2 CNTFR MAN1A1 LBP CRMP1 GNAL HOXD13 PLEKHH2 TRABD ASCC1 LRP11 LOXL2 SFRP4 CMIP RPS6KA5 AFF1 MATN4 ST3GAL3 ANKFN1 FAM20C MAP3K20 CCDC77 SERPINA5 PLAT TMEM154 KIAA0040 SMPD3 IL17A ADAMTS14 SVIL HMBOX1 PACC1 RBM28 IRF2BP1 HEATR3 GAS7 CPQ SLC22A17 TMTC1 STAP1 MROH5 BMERB1 MESP2 C13orf42 SEPTIN9 INPP5D DSG2 CBX4 CD58 TET2 DCLK1 LRFN2 PARK7 LRFN3 SPINT4 OR10T2 PPARGC1A TGM3 SDF4 FAM168A OR2T4 LAMC2 ZNF648 SKA1 CREB3L2 GFPT2 PKMYT1 SLC66A2 EML3 LIMA1 CMSS1 PPP2R2D DNAH2 PAK5 COX5B EXOC2 ABCA4 ZNF516 ACSL5 D2HGDH ATG9B FRMD4A MAVS BFSP2 SLCO3A1 LOX DISC1 ATP6V0A4 RECK PDXK PXDC1 PITX2 CD80 GRM6 SLC12A7 VARS2 KRT13 OR11H6 TBX21 EPHA5 SLC32A1 TMEM120B PTPN14 CRADD TNFSF10 ASGR2 COL4A2 CRYBB3 NDUFA10 CNMD ZCCHC24 SLFN12 SYNGR1 CENPU CHSY1 OCIAD1 MAN2B2 SLC25A48 MRGPRX2 HEYL MADD PON1 STAP2 RHOBTB1 ELMO1 LMX1B CYP4F2 CRYBB2 EIPR1 CTLA4 ZNF385D TCF7 ANK3 TECPR1 PDGFB ERGIC2 SAFB2 MAPK9 PRKCE PRCP CHRNG STAM2 OR8D1 ZNF83 PLS1 P2RX4 PITPNM3 LOXL1 ADCY2 RADIL RASD1 CDH5 GRB10 CUX2 MYOM1 HS1BP3 NSUN4 ADAMTSL1 EFNA5 MGLL GSTM4 MOB3B SPTBN4 IL1RN ACTN1 SPTB QTGAL PDLIM1 SLC35G1 MORN5 GSTA3 TMPRSS3 NRG3 DRAM1 ARHGEF3 ANKRD33B AFAP1 CHD7 PRPSAP2 KDM2B OSTF1 SMARCA2 ZBTB38 CLPTM1L NSUN2 C6orf15 RNF145 MLC1 PROC SETX WNT16 BANF2 GRAMD4 FYB1 KLHL26 ZSCAN25 CST11 PDE4D PYHIN1 PTGES CFAP77 MOG TRIM26 MVB12B OR2B6 SULF1 TMEM117 CACNG6 CDH17 PLEKHH1 TMEM260 YPEL2 MAL2 LIMD1 CPNE2 PPID ACSF3 PGF CTIF MYH11 LRP2 MSI2 CRB1 KCNK16 KRT78 AMPD3 ATP6V1B1 PLCH1 RAB11FIP5 ETFA NANOG ROBO2 MAST4 HLA-DOA TEC PTPN5 SLC25A27 LAMA4 PCBP3 GPR55 VWF NMRK2 IGF2R TRIM15 DNAJB6 AKTIP EXO1 AOPEP DTYMK GSE1 CYRIA IGFBP7 FRS2 OR10AD1 EXTL3 OR11A1 P2RY1 RAB6B CFD MED12L SDK2 GATB FGL1 HOXD3 AGPAT3 GNG11 GRM7 ANO2 HLA-DQA1 AKT2 UNCX MTHFR ALOX15B CETN1 F13A1 EEPD1 QRICH2 PCNX2 SNX9 ARSB SLC38A7 FMO3 AMPD1 UBE3D WSCD1 LCMT1 DNAH11 ABCC3 PTCH1 GRID2 DEPDC7 TRAK1 CMTM8 CDH22 RNF150 USP1 IRF2 INSIG1 MS4A12 KCNQ5 CELSR1 CDCP1 PPP2R2C TRPV2 TAS2R16 SLCO4A1 ARB2A ZMIZ1 PIGQ RIMS4 RAB20 CPLX4 HDC PRSS35 SLC7A7 CARD19 COG2 FLI1 SYT6 AMOTL2 BPIFB6 RNF8 GOLM1 CELF2 PTGER2 GAA AJAP1 MBOAT1 EFCAB9 SNIP1 PEX11G CYP27A1 ERLIN1 VN1R5 TMC5 CIROZ TNK2 SLC39A12 GPRC6A NT5DC3 KCNK15 CYTH4 ZNF611 LDB2 PASK FSIP1 PPFIA4 NTMT1 ATL2 IMPA2 BTN3A2 SPATA25 ADA2 SPINK2 APBB2 PDGFD STX8 IQCJ-SCHIP1 SFTA2 UNC79 PRKN GC PROSER3 CMYA5 CYP39A1 SYN3 NAAA SPATA20 CCDC82 TCEA2 SH3RF3 ESRRG RPTOR GMCL1 NEDD9 APOL3 CHST12 ADAMTS2 TAAR5 SETBP1 SERPINB10 ASB17 DGKG ZNF335 CLDN10 HERPUD1 RNF212B ADAM12 DNM3 CPAMD8 WDFY1 CACNA1H UBASH3A IGSF21 VNN1 UNC5CL ANKH CACTIN MAP3K21 TP73 PAMR1 DTX4 CCDC32 TOX2 CNTN4 ACTL7B NOS1AP SNTG2 ANTXR1 TMEM230 METAP1D DHODH CHST10 GALNT13 MYF6 PLSCR2 ANKRD27 MTCL1 VAV3 SLC23A1 PRDM6 RCBTB1 KCNK9 FUCA1 ACSS1 OR9Q1 RIN3 ABI3BP ANKLE2 SPMIP3 CD151 PITPNC1 CABP5 ZBTB16 PRKAG2 PACRG IFNL4 TRMT9B TAF4 LGALS3 TJP2 MACROD2 RTN4 ASRGL1 MFRP TG FLYWCH1 SEMA4D C3 PRRX2 KLHL5 SLC6A7 GRHL2 C1orf167 UROC1 CIMIP2C RRP12 CPT1A CAPN1 HMGCL TRPM1 PSTPIP1 KRT4 PDLIM5 STOX2 FBLIM1 IKZF2 PCDHA1 SYNC TBCA MYRIP ALOX5AP P3H2 ECRG4 NFIB MMD2 KCNAB1 ARPP19 MAEA APOH EGLN1 PKD1L3 EPB41L2 MUC2 CD6 CD44 ZNF512B TELO2 ARHGAP22 COIL DNAAF10 RAD51B ZFYVE27 SHISA9 TRIM40 ERCC6L2 PPP1R9B F7 CD180 MBL2 SLC37A3 COL2A1 OR51D1 EIF2B5 TCEANC2 FAM43A MED16 GCNT2 IP6K3 PRDM7 RBPJ URAD HUNK COL26A1 ERI1 HYOU1 ZNF827 ESPNL RIN2 RHOH ANO1 AMHR2 SHANK2 SPMIP8 MCIDAS GADL1 CA6 EPB41L4B APCDD1L AP3D1 TFRC CNPY1 AUTS2 ARHGAP25 FIP1L1 KRTAP29-1 BAIAP2L2 KAT2B VIT COMMD5 CCL16 MYO1D SLC29A3 AHSP NIBAN3 CXCL5 SLC12A8 CCDC88B DNAJC15 KLK11 INPP5F UNC13C OR2B11 OSMR CCND3 NABP2 GNAO1 ATAD5 PSMB9 LAPTM5 POLE UBASH3B CALCB YAF2 EGLN3 CD276 FXYD3 COL22A1 TDRP DAB1 FARP1 AP2A2 LCT CXCL16 TDRD5 NKD2 PTPRS ERP27 TRIML1 IQSEC1 SLC17A2 MKNK1 NEDD4 TTC22 CABYR MB21D2 CDX2 PCSK6 RGL2 ZFAT TMEM131 CDH4 TANC1 KIAA1614 NEDD1 OSBPL9 SDR42E1 RAB11FIP4 CEBPE GSDMA TRIM10 RAI1 SCUBE1 ATP10B CTSB ZNF234 UPF3A RBFOX3 SRPK2 COL16A1 PALM GALNT16 ARHGEF10L WDR86 PLEKHG1 KIF26B PDZK1IP1 ATG7 SFMBT2 C1orf53 MYOF FAM114A1 AGAP1 CYP27C1 PPP1R10 MYEOV NTF3 FLACC1 HIVEP1 TMEM176B CAPN8 XKR6 TBCB RTP4 RSAD2 MFSD6L NKAIN1 NCAPG2 F11 CATIP ZNF425 SH2B2 DDHD1 TIMP2 PLA2R1 ANXA2 NR1I2 TRIM3 IQGAP2 DCDC2C CDYL2 CAMKK1 BAALC TTLL2 ATP2C2 ALOX5 MTCL2 ZNF407 DSP TIAL1 PLCG2 MGAT1 GPLD1 PTGDR GRTP1 SH3PXD2B ZNF219 TSPAN15 LAIR1 FN3KRP NOS2 KLK4 STAT4 PCNT SERPINI2 FMOD RPH3AL GALNT17 BTLA TMOD1 SH3BP5L ZDHHC13 VRK3 ASTN2 EXT1 GABARAPL1 TFR2 DNAH10 PLAC9 LY86 ASPSCR1 SLC45A4 LRP1 DAGLB MUCL3 DISP2 NUDT4 LDLRAD4 PGGHG SHLD1 VEPH1 PRUNE2 B4GALNT3 ABR TULP2 FMN1 COL15A1 HTRA1 VKORC1L1 SULT2B1 ABCC4 PEX14 CACNG3 TTC7A MICAL3 SNRNP25 EPHA6 B4GALT4 FAM171A2 CLEC16A EGFR NDRG4 FHIT NLGN1 THRB ABCA8 MKRN1 BARX2 SLC13A3 SPIRE2 ATP6V1G1 SEMA4B EXT2 FADS3 DPYSL5 GAL ZNF311 BEST1 TMEM64 BAIAP2L1 SLC7A5 ZHX2 CDK18 NPL KCNJ11 ANKRD66 PRRC2A PDE1B HTRA3 BUD13 ETV1 AKAP12 RPS6KA2 UVSSA SLCO2B1 PALLD PPM1H CPE FLOT1 MAPKBP1 NAV1 KCNQ2 HAVCR1 SAMD4A CPNE7 ABCC1 LHPP IK RNF6 RBFOX2 CNDP1 GNA15 GRK5 RRM1 TBXA2R WWOX SIAH3 MLKL TMEM266 KIF25 AVPI1 WIPI2 ALDH9A1 PCED1B RBM47 GREB1 RPL3L ANKRD1 POLRMT HLA-E SLC45A2 RCVRN UCKL1 FSCN1 CELF1 MRAP2 RETNLB FDFT1 SLC16A12 KIRREL3 SH3PXD2A ADRB2 ALOX12B WRNIP1 GRXCR1 RIMS2 HLA-DQB1 PRKCZ COBLL1 CCSAP COLEC11 RPL18A PROM1 ABCB5 THSD4 CHST3 TRIM49D2 EIF2AK4 HTATIP2 PRDM15 PON2 REEP6 TGFBRAP1 SPC24 MEFV GRM3 RYR3 ITGBL1 MAPT GSAP TMPRSS6 NRCAM SMAD7 ARMH3 AKR1C8 RYR1 CDCA7 TOP1MT DOCK5 DUSP4 SLC39A11 H3-3B COL4A1 SLC1A2 IL21R TIAM1 TRABD2B RASGRF2 KRT73 NFATC1 OPRD1 SMOC1 TNXB FGD5 NR1D1 PRKCB RNF5 KMT5A EIF4EBP2 PRDM16 SMAD9 ZFHX3 TSPAN3 SKP2 ATXN7L1 COL25A1 OPRM1 FSTL4 SERPINB6 CHRM3 CPA6 VSTM5 RRAS2 SH2D4B PRKCA EVC2 ROPN1L MRPS22 PFKFB3 ATP6V0A2 PDIA2 MTRF1 ZNF546 FAT1 B4GALT7 SBSPON POLR1A JUP RBM19 HDAC7 DNAJB13 SERINC3 RETREG1 HLA-DRA ARID1B COL6A1 NIBAN1 DHCR7 PCDH15 CMKLR1 CYBA MYBPH FIGN KRT5 PXDN TRIO METTL13 SLC35F1 TGFBR3 GPRC5A NPNT SMYD2 TXN MRPS10 CCHCR1 SHISA6 KRABD3 IL37 RNASE11 MTCH1 AOAH SULT1C2 GAL3ST2 CCDC33 CD247 TNRC6A ASAH2B TCERG1L HHLA1 BCR VCPKMT TNIK CPXM2 OBSL1 BMPER DOCK1 DBR1 FOXP1 CETP MGAT5B TANGO2 PAPSS1 GFRA1 ITPR1 CLPSL1 COLEC12 PRKCH FMN2 SMCO2 CPM BLM TGM6 KIF6 PPP2R5C OR2I1 TRPS1 HIPK2 ARID3A CLCN7 CDKAL1 PDK1 WDR74 LTK ANTXR2 EMID1 DENND3 NOTCH4 UGP2 CLDN4 CSDE1 PARP15 DMAC2L RNF126 PDLIM7 IGDCC3 NCOR2 ACOT11 BTBD16 CLMB PLXDC2 MAP2K6 EBF1 MEX3A C19orf84 CHRNB3 RAB17 CRACD BHLHE40 UBXN1 ASPG TANGO6 SERGEF GNA11 DENND10 C3AR1 HK3 CHLSN IL16 RASGRF1 WNT7B SLX4 PLOD3 DSCAML1 TAF1C GRM1 KISS1 EPHB2 GRIN2A OCEL1 DPYSL2 CLIC5 TTC7B COL1A1 GPC5 PRKCG SLC35D1 RASA3 RINL SYNE1 PTPN12 NXN CD48 NUB1 PIEZO1 BAG6 COL6A5 RPGRIP1 MYL11 PDE6A ASB5 HPGD NUP205 HLA-DQB2 GATA4 CAB39L CANT1 BANP CHD9 NRL DACT2 EVA1A CDHR2 MYT1 HRH2 TNNI1 PLEKHN1 CYS1 LHFPL6 TRPM4 PCOLCE2 TACC3 FAM3B WDR27 ADARB2 SCNN1A PEAR1 MYO5B SLC47A2 VAMP1 C1QL3 SERINC2 BCHE MSRA VAT1L NXF1 CDKN2AIP ATXN1 ZC3H12C ZNF28 BMP7 C2CD3 EPO ROR2 INPP5A MPP7 TPST2 PCNP TBC1D20 PTPN9 GPC6 TNK1 CAPZB ZBTB14 HAL PTK2 GAPT MAML2 SLC7A8 LYPD5 MKRN2OS PTX4 TRPV3 OR6J1 PPP6C APOL1 DENND4C PSTPIP2 DTX1 KANK1 BCAS4 LMO1 CXCR1 SH3BP2 TUBGCP3 FAM194C

Column: jciinsight-5-143654-s202.xlsx-Supp_Table_9-Unnamed_1
Caption: Supplemental Table 1
Genes (65): SNX31 RBMS3 MPG FOXN3 DOC2A NKAIN1 SPTLC2 TMEM156 EPB41L4B KCNMB3 CCDC88B SMYD3 WNT9A NTN1 DIP2C SHANK2 SPATA20 IL16 HLA-DPB1 DHX37 ANKH BANF2 PON1 PLB1 ESPNL NPL SYCE3 TNNT1 NOTCH1 ENPP7 KCNK15 GRB10 PLAT CAMTA1 TESC GFRA1 UCK2 SWAP70 SLC25A48 AHNAK SPESP1 ESRRG RCBTB1 GRID2 ASCC1 SPTB BCAS4 FMOD SDK1 TOX2 SERTAD2 OR6J1 BMP7 BFSP2 MYH9 TRPS1 TREML4 PDK1 SLC47A1 TET2 COL25A1 ADCY10 GREM1 CHLSN SLCO2B1

Column: jciinsight-5-143654-s202.xlsx-Supp_Table_10-Unnamed_2
Caption: Supplemental Table 1
Genes (19): TCF7 ZFP90 IRF8 TNIP1 CLEC16A CD44 IKZF3 AFF1 DHCR7 ETS1 IRF7 LPP STAT4 SLC44A4 IKZF1 ARID5B IKZF2 HLA-DQB1 FLI1

Column: jciinsight-5-143654-s202.xlsx-Supp_Table_11-Unnamed_1
Caption: Supplemental Table 1
Genes (61): OAS2 P2RX5 MPHOSPH6 ADAP2 LMTK3 ZC3H12C AHNAK GREM1 TMEM71 BLVRA ACSL1 ARHGEF3 PLB1 ZNF107 RCBTB2 NRG1 TNFRSF1B OSBPL10 HIPK2 CKLF-CMTM1 IL16 SPTLC2 IRF7 PTGES CKLF ASCL2 IGSF9B IFI44 NPL CASP4 CNDP2 TESC CERK APOL6 ANKH ITSN1 IFFO2 RASSF2 CD163 IFITM3 RUNX1 RFX2 MAN2A2 QPCT CBX7 CPVL CD163L1 TRIM14 PDGFRL LIME1 CACNA1C ADCY3 GRAMD4 PANX1 FGR LPAR6 CACHD1 CHLSN XYLT1 NOD1 SCIMP
